Source: Rummagene, which extracts columns of genes from supplementary tables. Genes are given as human symbols even where the study used another organism, and not in the table's order.

Genes (10): PRMT5, KDM3A, KDM4D, KDM6B, KDM4B, KDM7A, HDAC8, JMJD1C, SUV39H2, PHF2
Column: ijms-24-14653.nxml--Epigenetic_Regulators
Caption: 1. Some of the useful compounds affecting these histone modifications are briefly listed in **Table 2**  Summary of histone modification-modulating compounds tested in NAFLD modelsEZH2[54]G9a and DNMT1LSD1JMJD2BHATHATs (p300/CBP/GCN5)HDACSIRT1SIRT3

Genes (7): KDM1A, KDM4B, SIRT3, SIRT1, EZH2, HDAC9, TMPRSS11D
Column: ijms-24-14653.nxml--Target

Paper: PMC10572202
